Paper: PMC4013208
Source: Rummagene, which extracts columns of genes from supplementary tables. Genes are given as human symbols even where the study used another organism, and not in the table's order.

Column: v1.xml-Table_I-Hematologic_malignancies
Genes (6): CD19 CD70 KLRK1 TNFRSF8 CD22 IL3RA
